Source: Rummagene, which extracts columns of genes from supplementary tables. Genes are given as human symbols even where the study used another organism, and not in the table's order.

Genes (7): ACTB, CDH1, CDH2, MMP14, MMP2, RAC1, VIM
Column: 41598_2021_Article_83645.nxml--Unnamed_0
Caption: Quantitative RT-PCR analysis was performed using **2**  Sybr Green PCR primersACTBRAC1MMP14MMP2VIMCDH2CDH1

Paper: PMC7892880
